Source: Rummagene, which extracts columns of genes from supplementary tables. Genes are given as human symbols even where the study used another organism, and not in the table's order.

Genes (20): ALDH1A1, ARHGAP24, AXIN2, BCL2, BSG, CASP8, CCND1, CDKN2A, EGFR, EZH2, FGFR1, NOTCH1, NSD1, PROM1, PTHLH, SMAD4, SNAI1, TGM3, TP53, TP63
Column: v1.xml-Table_4-Gene

Paper: PMC13549864
